Paper: PMC11855697
Gene lists read by software from the paper's tables and supplementary files (Rummagene). Names were converted to human gene symbols, whatever the organism studied; row order is not kept.

Column: ijms-26-01652.nxml-Table_1-Nearest_Gene
Genes (9): BCL3, CEACAM16, BCAM, CLPTM1, APOC1, NECTIN2, APOE, TOMM40, APOC4
